Paper: PMC8921511
Gene lists read by software from the paper's tables and supplementary files (Rummagene). Names were converted to human gene symbols, whatever the organism studied; row order is not kept.

Column: 41598_2022_8356_MOESM2_ESM.xlsx-Target_genes_DoRothEA-tf
Caption: Multiple TFs are known to contribute to regulation of PD-L1 expression**2**  Supplementary Information 2
Genes (9): BRD4 EPAS1 HIF1A IRF1 JUN MYC NFE2L2 STAT1 STAT3

Column: 41598_2022_8356_MOESM2_ESM.xlsx-Target_genes_DoRothEA-target
Caption: Multiple TFs are known to contribute to regulation of PD-L1 expression**2**  Supplementary Information 2
Genes (764): ABCA1 ABCC1 ABCG2 ACADM ACE ACO2 ACOX1 ACP3 ACP5 ACTA1 ACTG1 ACYP2 ADAM17 ADAR ADCY6 ADCY9 ADIPOQ ADM ADORA1 ADORA2A ADORA2B AGER AHSG AIM2 AIMP2 AKAP1 AKR1A1 ALAS2 ALDOA ALG5 ALOX5AP ALPL AMD1 AMH AMPD2 AMPD3 ANGPT2 ANKRD37 AOX1 APC APEX1 APH1A APLN APOE APOL4 AQP1 AQR ARAF ARF1 ARF4 ARFGAP2 ARSB ASCL2 ASS1 ATAD3B ATF4 ATF7 ATG4C ATP1A2 ATP6V1G2 AURKB AVP B2M B3GAT3 BATF3 BBC3 BCL2A1 BCL2L12 BDKRB1 BHLHE40 BHLHE41 BIRC2 BLK BMP4 BNIP3 BNIP3L BRAF BRD8 BSG BST1 BST2 C9orf43 CAD CALM2 CAMKK2 CASP4 CASP7 CASP8 CASP8AP2 CASP9 CBS CBX3 CBX5 CCKBR CCL11 CCL20 CCL22 CCN2 CCNA2 CCNB1 CCNE1 CCR1 CCR7 CCT5 CD36 CD40LG CD44 CD58 CD63 CD69 CD74 CD79B CD80 CD82 CD83 CDC25A CDC25C CDH13 CDKN1B CEACAM1 CEBPE CFB CFLAR CHGA CHI3L1 CHRNB1 CITED2 CKS2 CLC CLCN6 CLIC2 CLINT1 CLP1 CLUH CLUL1 CMAS COL1A1 COL1A2 COL4A1 COPS5 COX4I1 COX4I2 COX7A2L CP CR2 CRAT CRHR1 CRIPT CRMP1 CSNK2A1 CSRP1 CST5 CSTA CSTB CTSF CX3CL1 CXCL1 CXCL12 CXCL3 CXCL5 CXCL9 CXXC1 CYBB CYGB CYP11A1 CYP27B1 CYP2J2 CYP3A4 DCK DCPS DDIT3 DDIT4 DDX11 DDX18 DDX5 DDX50 DEFB4A DFFA DKC1 DMAC2L DNPH1 DPY30 DRC4 DUOX2 E2F1 E2F3 EARS2 EBI3 EDEM2 EDNRB EGLN1 EGR3 EIF2AK1 EIF2AK3 EIF3C EIF4A1 EIF4B EIF4E EIF4EBP2 EIF5A2 ELF3 ELF5 ELK1 ELN ELP3 ENG ENO2 ENTPD7 EPAS1 EPB42 EPHX1 ERCC4 ERCC6 ERRFI1 ESD ETV6 ETV7 EXOSC8 EZR F8 FAH FAM162A FASN FBP1 FBXO5 FCGR1A FCGR3A FCGRT FGF8 FGF9 FGFR4 FHL1 FOXP3 FPGS FURIN FUT1 FXN FXR1 GABPA GADD45A GADD45G GALT GBE1 GBP1 GDNF GFAP GFPT1 GJA1 GLA GLS GNL3 GNRHR GOLPH3 GPR4 GPX3 GRIN1 GSK3B GSTA1 GSTK1 GYS1 H2AZ1 H4C14 HAMP HBA2 HBP1 HDAC1 HDAC2 HDAC3 HDAC6 HDAC7 HERC5 HERPUD1 HES1 HINT1 HK1 HK2 HLA-A HLA-DMA HLA-DMB HLA-DQA2 HLA-DRB1 HLA-E HLA-G HMBS HMGCR HMGN2 HNRNPA1 HNRNPA2B1 HNRNPDL HOXB13 HOXD13 HOXD3 HSP90B1 HSPA1B HSPA4 HSPA8 HSPA9 HSPD1 HSPE1 ID3 IDO1 IER5 IFI35 IFI6 IFIT1 IFITM1 IFITM3 IFNAR1 IFNLR1 IGFBP1 IGFBP3 IGLL5 IL11RA IL12RB1 IL12RB2 IL13 IL15 IL17C IL17D IL18 IL18BP IL1A IL1R1 IL1RN IL20 IL21 IL23A IL24 IL27 IL5RA ILK IMPA2 INO80 INSM1 INSR IRF3 IRF8 IRF9 ISG15 ITGA6 ITGAX ITGB2 IVL JAK2 KDM3A KDM4B KEAP1 KIAA1586 KIF2A KITLG KLF1 KLF11 KLK10 KRAS KRT16 KRT17 LAIR1 LAIR2 LAMB2 LAP3 LBP LBR LDHB LEP LGALS1 LIG4 LMNA LMX1B LOX LPL LTA LTA4H LTB LY96 MADCAM1 MAGEA3 MAN1A1 MAN2A2 MAPK10 MAPK3 MAPK8 MBD1 MCM7 MDM2 MED16 MEIS1 MEIS2 MELTF MEN1 METTL1 MFAP1 MGP MGST1 MICA MIF MMP1 MMP12 MMP7 MNT MNX1 MPO MSH2 MTERF1 MTHFD1 MTMR9 MUC5AC MVP MX1 MYBL2 MYCL NAMPT NAP1L1 NAT1 NAT10 NCAM1 NEFM NFIL3 NFKB1 NFKBIA NFKBIL1 NGF NHEJ1 NHERF2 NID1 NIT1 NME1 NME2 NMI NNMT NOD1 NOD2 NOL7 NOLC1 NOP56 NOS1 NOTCH4 NPPB NPY NQO2 NR1D1 NR4A3 NRAS NT5E NTHL1 NTN1 NTN3 NTS NUCLEOLIN NUP155 NXT1 OAS1 OAS2 OAS3 OASL OCA2 ODC1 OGN OPRM1 OPTN OSM OXTR PAICS PARP1 PARP14 PCBD2 PCNA PDE7A PDK3 PENK PER1 PEX14 PEX3 PFDN6 PFKFB3 PFKFB4 PFKL PFKP PGAM1 PGK1 PHB1 PIGF PIGR PIK3C3 PIM2 PKP1 PLAT PLCB3 PLSCR1 PML POLB POLE3 POLI POU5F1 PPARD PPAT PPIA PPID PPIF PPP1R10 PPP1R3C PPP1R7 PPP5C PQBP1 PRDM1 PRDM8 PRDX3 PRKDC PROS1 PRTN3 PSEN2 PSMB1 PSMG1 PTAFR PTEN PTGER2 PTGFR PTHLH PTMA PTN PTTG1IP PWP2 QDPR RAD51 RARA RARB RBAK RBBP4 RBM39 RBM8A RCC1 REG1A RELB REN REV3L RFC2 RGS2 RHOB RHOG RIDA RIGI RIPK1 RIPK2 RNF213 RNF7 RNLS ROR1 RPL10 RPL13 RPL19 RPL22 RPL23 RPL26 RPL27 RPL27A RPL3 RPL32 RPL6 RPS15 RPS15A RPS16 RPS19 RPS20 RPS6 RRM2B S100A10 S100A11 S100A6 SAA1 SAA2 SBNO2 SEC23B SEMA4B SERPINB1 SESN3 SFMBT1 SFXN3 SHMT1 SIM2 SLA SLBP SLC11A1 SLC11A2 SLC16A4 SLC19A1 SLC25A27 SLC25A28 SLC25A3 SLC28A2 SLC2A1 SLC2A2 SLC2A4 SLC4A2 SLIT1 SMAD7 SMARCA4 SMARCAD1 SMN1 SNAI1 SNRNP27 SNRPB SNRPB2 SNRPD3 SOCS2 SOCS4 SOCS5 SOCS6 SOCS7 SOD2 SPAST SPI1 SPP1 SPRR1A SPRR1B SPRR3 SRD5A1 SRM SRSF1 ST3GAL1 STAT1 STAT2 STAT3 STAT6 STC2 SURF6 SYNGR2 TAP2 TCF12 TCIRG1 TF TFAP4 TGFB2 TGIF1 TH THBS4 THRAP3 TIMP2 TLR3 TLR4 TLR6 TNFAIP3 TNFRSF10B TNFRSF11B TNFSF11 TNFSF13B TOMM20 TOP1 TPM2 TRAF1 TRAF2 TRAP1 TRH TRIM25 TSC2 TUBB3 TUBG2 TWIST1 TXNRD1 TYMS UBA52 UBR1 UCP1 UCP3 UGT2B15 UPP1 UROD UXT VAMP2 VDR VPS33B VWF WARS1 WDR36 WNT10B XIAP XRCC4 XRCC5 YBX3 ZC3HAV1 ZFP1 ZFP30 ZFP36 ZNF107 ZNF112 ZNF114 ZNF12 ZNF124 ZNF140 ZNF146 ZNF155 ZNF157 ZNF169 ZNF175 ZNF181 ZNF184 ZNF19 ZNF200 ZNF205 ZNF217 ZNF222 ZNF226 ZNF227 ZNF23 ZNF230 ZNF234 ZNF235 ZNF25 ZNF251 ZNF254 ZNF267 ZNF268 ZNF273 ZNF282 ZNF302 ZNF304 ZNF311 ZNF331 ZNF333 ZNF337 ZNF33B ZNF343 ZNF354A ZNF398 ZNF41 ZNF417 ZNF418 ZNF419 ZNF425 ZNF451 ZNF460 ZNF490 ZNF510 ZNF519 ZNF529 ZNF546 ZNF550 ZNF567 ZNF585A ZNF589 ZNF596 ZNF599 ZNF613 ZNF619 ZNF630 ZNF655 ZNF669 ZNF670 ZNF680 ZNF689 ZNF713 ZNF721 ZNF746 ZNF764 ZNF777 ZNF778 ZNF782 ZNF786 ZNF79 ZNF8 ZNF81 ZNF84 ZNF860 ZNF878 ZNF879 ZSCAN9

Column: 41598_2022_8356_MOESM2_ESM.xlsx-BRD4_target_genes-target
Caption: Multiple TFs are known to contribute to regulation of PD-L1 expression**2**  Supplementary Information 2
Genes (38): ADCY6 ALPL ARAF AURKA AURKB BCL2 BRAF CAMKK2 CCND1 DCLRE1C DCPS ERCC4 FOSL1 GABPA GREB1 HDAC6 HMOX1 HOXB13 IGLL5 IRF4 KEAP1 KRAS MAPK10 MAPK3 MAPK8 NHEJ1 PIM2 PLCB3 PRDM1 RUNX2 SESN3 TFF1 TNFRSF11B UBE2C VIM WRN XRCC4 XRCC5

Column: 41598_2022_8356_MOESM2_ESM.xlsx-Mut_incr_CD274_-_right_pred-gene
Caption: Multiple TFs are known to contribute to regulation of PD-L1 expression**2**  Supplementary Information 2
Genes (63): ABCB4 ADGRG4 AGL AKNA ANKRD35 ASCC3 ATP6V1H CAPRIN2 CCAR2 CEACAM6 CHST1 CHST8 COPA CSE1L CTSA DMTN DSTYK DUOX2 EDRF1 EPO ERCC6 GH2 HTR4 ITIH6 KIF14 KIF5C KLHL7 KRTAP10-10 LDHA LIG1 MAML2 MAST2 METTL24 MKLN1 MSH3 MSH6 MYH4 NBEAL1 NTF3 OPRD1 OR1A2 PARP1 PCDHB1 PLEKHH2 POLR1A RAD54B RDH16 SAXO5 SERPINB6 SLC30A10 SLCO2A1 SMU1 SNRNP200 SPG11 TCIRG1 TMEM37 TNN TRPA1 USP25 WDR87 WT1 ZFR ZNF638

Column: 41598_2022_8356_MOESM2_ESM.xlsx-Mut_incr_CD274_-_all-gene
Caption: Multiple TFs are known to contribute to regulation of PD-L1 expression**2**  Supplementary Information 2
Genes (186): ABCA3 ABCB4 ABL2 ACBD5 ADCY8 ADGRG4 ADGRL4 AGBL3 AGL AHR AKNA ANKRD35 ANKRD36B APBA2 APMAP ARAP3 ASCC3 ATG2A ATP8B3 BAG3 BEND3 BEST2 BPI BPIFB2 BRINP3 BRWD1 C22orf42 CACHD1 CALD1 CAPRIN2 CCDC150 CCR2 CD1B CD300LG CDCP1 CFHR5 CHRNG CHST1 CNBD1 COPA CPA6 CRIM1 CRYBG3 CSRNP3 CTSA DCLK1 DCTN1 DENND4B DISP1 DOCK4 DPP3 DSTYK DUSP22 E2F8 EFEMP2 ELAVL2 FANK1 FER1L5 FGR GALNTL6 GBF1 GJC1 GPC1 GPR6 GRB7 GRHL1 GRIK2 HAS1 HEATR5B HJV HM13 HNRNPUL1 HOXA2 HTR4 IPO8 IQUB ITIH6 KANSL1 KDM3A KIAA0586 KIAA1755 KIF14 KLHL7 KLKB1 KRTAP10-10 LDHA LIG1 LRRC8D LRRN3 LTF LY75 MAGEC3 MAGEE1 MARVELD2 MAST2 MEP1A MGMT MIB2 MIOX MKKS MKLN1 MYH4 MYLK4 NAV2 NKAIN2 NLRP1 NRXN2 NSUN5 NTF3 NTSR1 NUDCD1 NUP93 OPRD1 OR10A5 OR14I1 OR1A2 OR2M7 OR5A1 OR5AP2 OR7D4 PCDH1 PDE10A PDE4B PER3 PLXNB2 PPP2R2A PPP2R3A PPP4R1 PRAMEF20 PRKACB PRKCZ PROSER1 PRPS1L1 RAD54B RALGPS2 RAPGEF6 RASGRF1 RBBP6 RBBP8NL RBM47 RCAN3 RDH16 RHBDF1 RPGRIP1 RSPH4A SAXO5 SBF2 SLC25A12 SLC30A10 SLC35F4 SLC45A1 SP4 SPAG17 SPEM1 SPG11 SPINK5 TBC1D23 TBR1 TCIRG1 TENM3 TJP1 TMEM117 TMEM37 TNFRSF11A TNFRSF17 TNN TNXB TRIO TTC16 TTLL6 TULP4 TYRO3 UBE2A USP25 UTP20 UTRN VIPAS39 WDR87 WT1 XAGE2 XCR1 ZBTB39 ZC3H12C ZMIZ2 ZNF232 ZNF638

Column: 41598_2022_Article_8356.nxml--Unnamed_0
Caption: The final model was highly significant (p = 2.2e−**1**)  Fitted coefficients and p-values of linear regression model per cancer typeReg. coef(Intercept)MYCHIF1AHIF2AJUNIRF1STAT1STAT3NFKBNRF2BRD4R2
Genes (8): BRD4 EPAS1 HIF1A IRF1 JUN MYC STAT1 STAT3
